Paper: PMC9092596
Gene lists read by software from the paper's tables and supplementary files (Rummagene). Names were converted to human gene symbols, whatever the organism studied; row order is not kept.

Column: fonc-12-864159.nxml--CTA_name
Caption: is closely associated with poor prognosis in lung cancer patients ( Figure 2 , **Table 2**)  Oncogenic CTAs are associated with poor prognosis in lung cancer patientsBCAP31BORISMAGE-A familyNY-ESO-1SEMG1/2NANOS3POTEELY6KLAGE-1HORMAD1/2CT45TSP50SPAG9
Genes (12): ACTL8, AKAP4, BCAP31, BRDT, COX6B2, CT45A1, FMR1NB, LDHC, LY6K, MEIOB, NANOS3, PRSS50
